Paper: PMC4842328
Gene lists read by software from the paper's tables and supplementary files (Rummagene). Names were converted to human gene symbols, whatever the organism studied; row order is not kept.

Column: v1.xml-Table_1-Symbol
Genes (11): CXCL1, IL6, MMP13, MMP2, MMP3, MMP8, MMP9, TIMP1, TIMP2, TIMP3, TIMP4
